Paper: PMC5660294
Gene lists read by software from the paper's tables and supplementary files (Rummagene). Names were converted to human gene symbols, whatever the organism studied; row order is not kept.

Column: mhealth_v5i10e149.nxml--Unique_ID
Caption: young people diagnosed with ADHD. Participant characteristics are reported in Table 2 (parents) and **Table 3**  Demographic characteristics of clinicians demonstrating a total of more than 57 years of experience working with children and young people with attention-deficit hyperactivity disorder (ADHD)Ca1C2C3C4C5C6
Genes (5): C3, C5, C6, C4A, C2
